Paper: PMC4742176
Source: Rummagene, which extracts columns of genes from supplementary tables. Genes are given as human symbols even where the study used another organism, and not in the table's order.

Column: oncotarget-06-36269.nxml--Associated_Gene
Caption: Using a classification tree approach (Figure **2**)  SNPs associated with increased likelihood of developing CML, identified by multivariate logistic regression following the classification tree approachThe 139 SNPs identified in the single SNP association analysis were usedPSMB10TNFRSF10DPSMB2PPARDCYP26B1
Genes (5): CYP26B1, PPARD, PSMB10, PSMB2, TNFRSF10D
